Paper: PMC7347935 (part 2 of 2)
Gene lists read by software from the paper's tables and supplementary files (Rummagene). Names were converted to human gene symbols, whatever the organism studied; row order is not kept.

Column: 42003_2020_1092_MOESM4_ESM.xlsx-MSMS_R87K-Protein_Name
Caption: LKB1G135R, or LKB1D194Y expressing cells, respectively (Supplementary Fig. 4a and Supplementary Data 1 and **2**)  Supplementary data 2
Genes (608): EPHB2, HNRNPL, GCLM, GGH, ENO3, NIT2, RBMX, PGD, CDC37, TKT, EIF4A1, ITGA2, FAM3C, LMCD1, B4GALT4, LTBP1, CTNNA1, SET, MFGE8, DDX46, HPGD, S100A11, CBR1, LGMN, CCDC80, LTBP3, TMEM132A, VASP, IQGAP1, HSP90B1, CDH2, EDN1, PHPT1, DPY30, CHST11, GREM1, CHID1, TXNDC17, AKR1A1, EIF1AX, TGFBI, TPI1, CCT2, H2BC12, SRPX, PFN1, TBCA, ANGPTL4, TGFB2, DHX9, HDGF, CPE, HSPA1A, SERBP1, CHST14, DAG1, CFB, CYRIB, AKR1B1, RBBP4, ECH1, TUBB4B, NME1, TXNRD1, MBTPS1, LTBP2, CD59, GALNT10, HMGB1, C1S, PRDX3, PVR, DNASE2, HAVCR1, AIFM1, SOD2, G3BP1, ALB, ACTN4, CCL2, PCBP2, CXCL2, LAMC1, TP53I3, ARPC1B, LTBP4, PAFAH1B2, CAP1, HNRNPF, KHSRP, PDIA6, VAT1, RPS12, PROS1, GRN, PDIA3, PXDN, PFDN2, UBE2V2, PROCR, HSP90AA1, GCNT3, ITGAV, CNP, RARS1, ATRN, FASN, NRP1, ARCN1, HNRNPR, SUB1, RBM8A, LDLR, TBCB, TFRC, HSPA9, HNRNPC, FSCN1, EEF1G, TRIM28, AREG, PRSS23, HSPA13, PARK7, SSB, IGFBP7, OLFML2A, PPT1, BLVRB, TPM3, C1R, ACTN1, SND1, CLSTN1, JPT1, MSN, COL1A1, GPC1, AHCY, ALDOA, TJP1, SNRPE, LDHA, PRDX1, AMIGO2, TGFB1, HSPA8, PRDX5, FKBP3, DKK1, EFNA5, TUBB3, RPS25, PLIN3, YWHAG, HNRNPA1, TMSB4X, IGFBPL1, LGALS1, GAPDH, PEBP1, HSPA6, HSPE1, MET, HINT1, CUTA, BASP1, FUBP1, DDB1, DKK3, TLN1, MATR3, BST1, MDH2, NACA, HUWE1, EPDR1, CCT7, COCH, LAMB1, COL6A1, PLOD1, LDHB, GOLM1, CTSS, KYNU, APOH, HMGA1, PLAU, COL5A1, SERPINE2, PSMA5, HNRNPAB, COL18A1, CD109, CNN2, RAB11B, MLF2, CFL2, ALDH3A1, PGK1, PDXK, BMP1, APEX1, YWHAZ, PRPF19, DPYSL3, UCHL1, RPS5, H2BC5, YWHAB, P4HB, CLTC, PSMB6, SPP1, RPL5, ECHS1, RAN, EIF5, GALNT2, CCT5, CAVIN1, PTPRS, IGFBP1, JAG1, CTSF, GOT2, GALNS, DDX17, SPOCK1, VCP, LMNB1, PSAT1, AK2, PAICS, EIF5A, EEF1B2, NONO, EEF1A1, NEU1, PA2G4, ACP1, AKR1C1, GLRX3, RPLP2, AKR1B10, ALCAM, MMP2, LMAN2, CTSZ, HNRNPA2B1, IGFBP4, CTSL, SOD1, CD9, ATP6AP1, PPIB, NAP1L1, SNRPN, CBX3, MYL6, NRCAM, FBN2, BTD, TFPI, FKBP4, ANXA2, PDIA4, NUCLEOLIN, CTSA, PDLIM1, RPS27A, PSME1, MATN2, MYH9, NRP2, FLNB, GLOD4, ACTC1, NEO1, COX6B1, PEPD, EZR, TUBA1B, ICAM1, CANT1, RPL30, SDCBP, HAPLN3, CSE1L, TNFRSF12A, AMBP, SAE1, CLU, HEXA, FBLN1, CXCL5, RPS21, YWHAQ, PSMB7, H3-4, HTRA1, PAM, RUVBL1, MRC2, AXL, PRKCSH, SRGN, SPARC, CD44, PPP2R1A, HNRNPDL, HSPH1, PSMA1, B2M, EEF2, EFNA1, PDGFD, CAPG, SERPINH1, SERPINE1, EFEMP1, TALDO1, ANG, HNRNPH1, STIP1, ACTG1, B4GALT1, EIF3D, MYL12A, PDCD5, DNAJB6, GDI2, TCP1, CCT6A, CBX5, CCT8, SYNCRIP, KRT19, GSTO1, OLFML3, SFPQ, HSPG2, CORO1C, APLP2, CHST3, PAPPA, HEXB, ACTB, KIF23, PTMA, CAPRIN1, LMNA, H2AC7, TPP1, PPP5C, TAGLN2, COL7A1, PLEC, SGTA, CRIM1, MDK, COTL1, STC1, CTNNB1, NUDT5, PPIF, CLIC1, PSMA7, MT2A, LAMA5, GSN, TARS1, CCN1, MMP7, PCNA, THBS1, FSTL3, SH3BGRL3, COL5A2, HMGA2, KTN1, PDCD6IP, UBA1, NECTIN2, HNRNPD, SPTAN1, ALDH1A1, DDT, GSR, DPYSL2, RPL22, RPL23A, RPL10A, CSF1, CHMP4B, CAPZA1, APEH, PTPRK, VCAN, HNRNPK, DSTN, DLD, HSPD1, AGRN, CTSB, UGDH, SRSF3, ERH, CXCL8, FSTL1, CFL1, ITGA3, IDH1, TAF15, CNTN1, S100A4, MIF, DHX15, IGF2, HNRNPUL2, RNASE4, SSBP1, LMNB2, PABPC1, ADAM17, HNRNPU, ALYREF, RPS10, ANP32A, HSPA4, MMP1, TIMP2, CTSD, ECM1, BCAM, CAPZA2, CDH6, H4C1, RNASET2, PLOD2, VIM, NRG1, AKR1C3, PRNP, PSMB5, VASN, ACAT2, LTA4H, H1-2, PSMA3, PSMB1, HSPB1, ST13, GAA, S100A6, ASAH1, BTF3, RAP1B, CYCS, EGFR, COL4A1, RARRES1, EIF3I, NAP1L4, PSMA6, NUCB1, LAMC2, ILF3, ANXA1, PCSK9, ACTR2, SPINT2, NID1, GNG12, PRDX6, PNP, NME2, CCN2, RPL12, FABP5, ESD, PIN4, PSMA2, CREG1, PAFAH1B3, IGFBP6, ROBO1, PTGR1, PSME2, ATP5F1B, FN1, GNS, TPM4, GSTP1, FLNA, SIRPA, CSRP1, PCBD1, APLP1, CPPED1, RPSA, HSPA5, DUT, PPIA, PFN2, CMPK1, CCT4, CALM1, TIMP1, TXNDC5, PPA1, AK1, TWSG1, CXCL3, PCMT1, GPI, CALR, RACK1, EEF1D, KPNB1, ACLY, RRBP1, NQO1, ADAM10, VPS28, FRAS1, FKBP1A, PCBP1, RNH1, LGALS3BP, QPCT, CCT3, CNBP, CFH, KRT8, CXCL1, PTMS, KRT7, ZYX, ACTR3, FLRT2, PKM, SPTBN1, LRRC59, ATIC, IGFBP3, LOXL2, NEDD8, QSOX1, PCSK1N, GOT1, CAPZB, AGA, ARHGDIA, ETF1, CST3, APP, FTL, USP14, NUTF2, SDF4, MAT2A, MDH1, OLA1, HMGN2, HMGB3, ENO1, WDR1, SRP9, C3, OTUB1, TUBB, LASP1, ITGB1, DSG2, EIF6, PGAM1, TCEA1, HSP90AB1, RPS3, PTX3, PLBD2, PLS3, NPM1, TXN, IGFBP2, DENR, SRSF1, NSFL1C, MAP1B, PCOLCE2, G6PD, COL4A2, VCL, NPC2, STMN1, PSAP, SNRPF, PTPRF, RPLP1, KRT18, SDC4, CTSC, RAC1, S100A16, YWHAE, RPLP0

Column: 42003_2020_1092_MOESM4_ESM.xlsx-MSMS_G135R-Protein_Name
Caption: LKB1G135R, or LKB1D194Y expressing cells, respectively (Supplementary Fig. 4a and Supplementary Data 1 and **2**)  Supplementary data 2
Genes (667): TCEA1, WARS1, SFPQ, TXNRD1, SDCBP, CYCS, CNTN1, ILF3, PRDX5, CAVIN1, HNRNPC, EIF3I, GRN, GDI2, CTTN, WDR1, H3-4, LDLR, RBBP4, AKR1B10, SIRPA, HTRA1, SUB1, NQO1, DDX17, ALDOA, GNG12, SPTBN1, B4GALT4, GNS, AGA, MDH1, KRT18, SERBP1, ITGA3, CDH6, VIM, PTMA, EEF1B2, HNRNPD, RNASE4, CD9, IGFBP6, ARPC5, LTBP3, IGFBP3, PRDX6, CRIM1, LASP1, CBR1, GSS, CAP1, PFN1, CBX3, PSME1, KHDRBS1, HSPA1A, HSPA9, RAN, SPINT2, MT2A, ELOC, RPSA, MVP, NAP1L1, STIP1, UBA1, RPS19, B2M, HSPA6, RPLP1, CCN1, S100A11, FLNA, VPS35, DNAJB1, DNASE2, AKR1C3, GLOD4, ACOT7, PFN2, IGFBP1, HNRNPR, SNRPN, HMGCS1, PVR, TARDBP, SRSF6, ZYX, AKR1A1, HNRNPU, ECH1, SMS, CDH2, NRP2, ACTB, TAF15, DDB1, MMP7, GREM1, DUT, SARNP, CALR, JPT1, ITGB1, BASP1, S100A6, CTSD, AHCY, B4GALT1, TMSB4X, NPC2, COL6A1, PIN4, CSTB, EIF4A1, GGH, COCH, CAPG, PRDX1, VASP, PDXK, HNRNPM, PCNA, YWHAZ, SOD2, MCTS1, DSTN, IGFBPL1, ACTN4, PLOD2, HSPE1, PTMS, ANG, TPM3, DDX3X, EEF1G, VCP, PLAU, GSTP1, RBM3, NUDC, EIF3D, RBM8A, YWHAG, RPS11, HNRNPH3, AKR1C1, TPT1, HMGB3, LGALS3BP, HSP90AB1, FASN, EZR, PAFAH1B3, PPT1, MTPN, GPI, PDCD5, CTSZ, SLC3A2, OTUB1, IQGAP1, NUDT5, UBE2V2, RPL22, RCC2, FTL, LGALS1, S100A16, AKR1C2, PSAT1, SPTAN1, TPD52L2, RARRES1, VAT1, NUCKS1, RPS12, RPL5, ETF1, TMEM132A, PABPC1, LAMC1, RPS27A, RPL23A, COPS3, RPL30, PCSK1N, COL7A1, AMIGO2, ALYREF, HPGD, ANXA1, P4HB, HPRT1, MYH9, NAMPT, GPC1, RPS2, MTHFD1, CST3, ANP32B, IGF2, PSME3, MIF, CCDC80, PSMC3, PAFAH1B2, NEO1, DAZAP1, HNRNPUL2, HNRNPL, H1-4, HSPA5, HNRNPAB, CLIC1, FSTL3, ACTC1, SLC39A10, RPS17, COL5A2, COL4A2, CTSL, MMP2, XRCC6, ALDH3A1, SPP1, HNRNPA1, SKP1, TMSB10, RBMX, CSF1, CCDC124, STMN1, TGFBI, YWHAQ, APLP2, PTGR1, LAMC2, PPIB, SAE1, DTD1, CD59, PDCD6IP, CFB, COTL1, ARPC1B, ARHGDIA, SF1, CCT6A, TXNDC17, HEXB, TXNL1, AHNAK2, CD109, CXCL5, PRNP, CNN2, TUBB4B, PGAM1, ATIC, PRSS23, BOLA2, SRSF3, C1S, RRBP1, DEK, PPA1, ALB, NACA, EIF4H, HUWE1, RPLP2, CCT4, KIF5B, PLIN3, PNP, TIMP1, NUCB1, IDH1, TKT, PDGFD, DENR, RPS18, HSPA8, CFL1, PSMB5, RUVBL2, EFEMP1, ENO3, PCMT1, CLTA, BTF3, EIF4B, SGTA, S100A4, CCL2, MSN, PEBP1, TUBB, RO60, EIF5A, CCT2, SSBP1, LTA4H, FBN2, AKR1B1, HSPD1, CTSA, PSMD10, RANBP1, APP, STC1, CAPZA1, AMBP, RAB10, RPS5, NME1, PTGES3, LRRC47, HSPA4, MET, PHPT1, HNRNPDL, RPS4X, SRP9, DSG2, MATR3, SUMO1, CTSS, KRT7, HSPG2, PFDN2, CLTC, PLBD2, PEA15, TUBB3, MRC2, SPAG9, FABP5, KIF23, TP53I3, SSB, ARCN1, IGFBP7, ERH, IGFBP4, ATP6AP1, FKBP3, SERPINH1, NSFL1C, RPS20, CNBP, CXCL8, ARPC4, TUBA1B, FSTL1, PAICS, ENO1, RPS27L, IGFBP2, RPS16, CRIP1, CMPK1, CANT1, PSMB7, RPS3A, FBLN1, CYRIB, PPIF, EFNA5, YWHAE, GLRX3, H4C1, LAMB1, AREG, COL18A1, AXL, RPS6, PSMC5, PCBP1, PEPD, SFN, ALDH1A1, YWHAH, CACYBP, SPOCK1, OLFML3, H2BC12, TRIM28, PPM1G, SET, PPP5C, OLFML2A, USP5, AK2, NAP1L4, RAP1B, GSPT1, VCL, ACLY, EIF1AX, EPB41L2, GSR, PSMA7, TMOD3, MAT2A, CNDP2, VBP1, UCHL1, HNRNPH1, HNRNPF, HMGN2, LACTB2, ESD, DYNLRB1, HAVCR1, CORO1B, DPYSL2, NEDD8, PDIA3, QSOX1, PSAP, ANXA2, HMGA1, FKBP1A, PSMC6, EPDR1, GALNT2, BMP1, EIF2S1, EEF2, CCT5, EEF1D, CFD, LMNA, PCBP2, TBCB, DAG1, LRRC59, TCP1, ANP32A, HDGF, SYNCRIP, CD44, PDLIM1, GART, AHNAK, PSMA1, FUBP1, CHMP2B, SOD1, ARPC3, H1-2, GCLM, LAMA5, ALDOC, TFPI, KHSRP, NAA50, ACTR3, PGK1, COX6B1, TLN1, KRT9, YWHAB, HNRNPA3, NHERF1, CLSTN1, GSN, DKK3, MYL12A, NONO, HEBP1, YBX1, KYNU, PARK7, PLEC, PTPRF, MAP4, PFAS, PSMB6, THBS1, KPNB1, FAM3C, PTPRK, SNRPE, EIF5, RARS1, TPP1, COL4A1, NRCAM, RPL12, SND1, FKBP4, TALDO1, HSPA2, G3BP1, NUCLEOLIN, NASP, CFH, PFKP, LDHA, CALM1, EGFR, RUVBL1, PABPN1, LMCD1, CCT8, HNRNPA2B1, TGFB2, CDC37, PCSK9, BAX, RAC1, HMGA2, CSRP1, PKM, PA2G4, ROBO1, HINT1, UBA2, CXCL2, SH3BGRL3, HSPB1, TPI1, CPPED1, ACTR2, H2BC5, CSE1L, CLU, PFDN1, SNRPF, H2BC21, GSTO1, KRT19, UBE2M, DPYSL3, H2AC7, HSPH1, APEH, ACP1, CTNNA1, PSMA5, EPHB2, SMOC1, TARS1, RPS25, PSMB1, VASN, RPS3, CAPZA2, DBNL, SCRN1, MAP1B, RPS28, NME2, LDHB, APEX1, PSMA2, KRT8, PSME2, AHSG, PPP2R1A, CAPZB, CBX5, CTSC, ALCAM, CTSB, DPY30, AGRN, SERPINE1, CCT3, FSTL4, FSCN1, HSP90AA1, EEF1A1, COL5A1, PFDN6, LGMN, CXCL3, PAPPA, PPIA, CXCL1, PGD, NPM1, CREG1, RPS7, DDX46, TXN, ACAT2, CAPRIN1, CUTA, HMGB1, PRDX3, RPS8, RPS10, APOH, RPS21, EIF6, CFL2, AK1, NRG1, PCBD1, MYL6, VCAN, TAGLN2, TIMP2, LOXL2, SDF4, ACTG1, ST13, SERPINE2, RNH1, CCT7, NEU1, DDAH2, MDH2, TJP1, NIT2, DKK1, HMGB2, C3, TGFB1, UGDH, ACTN1, GOLM1, BTD, FN1, PROCR, PDIA4, GAPDH, BLVRB, PLS3, NARS1, AARS1, OLA1, KTN1, GCNT3, GOT1, NPEPPS, TPD52, SPARC, C19orf33, C1R, RPE, TBCA, G6PD, CORO1C, RPL10A, CLIC4, USP14, SRSF1, SRSF2, RACK1, GLO1, HNRNPK, CHMP4B, PSMA6, SRGN, GMPS, FLNB, CALD1, LTBP2, DDT, TPM4, TPM1

Column: 42003_2020_1092_MOESM4_ESM.xlsx-MSMS_D194Y-Protein_Name
Caption: LKB1G135R, or LKB1D194Y expressing cells, respectively (Supplementary Fig. 4a and Supplementary Data 1 and **2**)  Supplementary data 2
Genes (588): SPARC, MAT2A, PRNP, VCP, MUC5B, RNASET2, PPM1G, AREG, PROCR, CORO1C, FCGBP, BST1, TFPI, CBX5, AKR1C2, HNRNPA1, PSMC5, EEF1A1, ETF1, HNRNPF, FBN1, RPL12, CXCL2, CLIC1, BASP1, RPS5, TBCA, CCT8, PPA1, OLFML3, ADAM15, ACTC1, CDC37, KYNU, TFRC, PPIB, ENO1, PSME1, DPYSL2, SUB1, TXN, HNRNPA2B1, AKR1C1, COL7A1, CTSA, MSN, SERPINE2, SH3BGRL3, SGTA, SET, AMIGO2, HAVCR1, ACTN1, DENR, PSMA7, TUBB, GSN, VTN, PAICS, HTRA1, NIT2, TXNDC5, PLOD1, MT2A, RBBP4, SMOC1, ESD, CTSB, CBR1, ACTR2, GLB1, NRCAM, LAMC1, PCSK9, SSB, CCT6A, IGF2, PEBP1, YWHAG, P4HB, PSMA2, EPHB2, PTGES3, DTD1, CST3, RACK1, PSMB7, GOT2, JAG1, NPEPPS, NUCB1, PDCD5, DDB1, HEXB, AKR1B10, LCN2, NUDT5, RNASE4, CTSC, CBX3, NAMPT, GALNT10, PTMS, FLNA, PGD, CTSF, C1R, LASP1, TRIM28, AKR1C3, PCMT1, CCL2, CTSL, STC2, EEF1G, PDCD6IP, CACYBP, SPTAN1, SERPINA3, SPP1, FBLN1, FLNB, SOD2, CREG1, RARRES1, CFD, MRC2, ALDOA, CUTA, VASN, HNRNPC, THSD4, CALM1, CDH2, HPRT1, SNRPN, GOT1, AXL, RAP1B, BTD, PLOD2, HSPD1, NQO1, TP53I3, DKK3, RBMX, DSG2, PFAS, MLF2, FTL, TPD52, ANG, ADAM17, USP5, GLOD4, HSPB1, SDCBP, PAFAH1B3, CNBP, PLEC, PTGR1, LGALS1, DUT, STIP1, ALCAM, CCT7, MINPP1, ECHS1, LTBP3, GM2A, EIF1AX, ROBO1, EIF4B, ITGA3, TGFB2, FSCN1, VASP, HNRNPU, PLS3, AK2, PTPRS, LAMB1, NME1, ALDH3A1, BTF3, OTUB1, SRSF6, ITGB1, FSTL1, PGK1, CPPED1, ADGRG6, NUCLEOLIN, CD59, TXNRD1, ALB, CTSD, RPS12, HNRNPL, GALNT2, PVR, RPS10, CXCL1, G6PD, SYNCRIP, TPI1, DHX9, EIF3I, ACTG1, B4GALT1, PKM, TMSB4X, SSBP1, PDXK, HSP90AA1, CD9, SPTBN1, MYL6, ALYREF, B2M, SRPX, GPC1, AHSG, SIAE, KIF5B, TMEM132A, KRT18, MDH2, C1QTNF1, WARS1, HDGF, ACLY, CSE1L, IGFBP3, NACA, TIMP2, SRGN, LTBP2, FBN2, AGA, INS, ECM1, PCOLCE2, FKBP4, IGFBP4, SAE1, EIF4A1, TGFBI, PLBD2, BCAM, PDIA3, IDH1, CTSZ, HUWE1, MATR3, CFL1, RPLP1, SERBP1, DSTN, PAM, LOXL2, PSMB6, RPSA, AK1, EFNA1, UGDH, CTSS, B4GALT4, FSTL3, ATIC, GCSH, GCNT3, PHPT1, SRSF3, LMNA, HMGB3, PPIA, NRP2, ANP32B, SNRPF, HMGN2, HNRNPR, COL5A2, PNP, HMGB1, PSMA6, ANXA2, PFN1, HSPA2, PABPC1, APOH, PRSS23, UCHL1, TALDO1, SDF4, RPS25, GAA, NMB, SIRPA, PAFAH1B2, TBCB, PRDX5, IGFBP1, HNRNPAB, RPLP2, ACTN4, CCT3, EPDR1, STC1, PEPD, HSPA1A, GOLM1, YWHAE, TGM2, H2BC5, CFB, SRP9, FKBP3, HSPA13, HNRNPUL2, SFN, PSMA1, EEF1B2, PLIN3, HSPA4, H1-2, HSPA9, HSPG2, EPHA7, OLFML2A, DNASE2, RPL22, GGH, GCLM, CCT5, H2AC7, MIF, TUBB4B, PRDX1, YWHAQ, VIM, CLTC, PSAP, RBM8A, COL5A1, IGFBP2, PROS1, HNRNPH1, S100A4, CSRP1, TXNL1, PA2G4, CXCL3, MYL12A, PTPRK, NEO1, PSMB1, OLA1, HAPLN3, NID2, HMGA1, PSAT1, ANXA1, LAMA5, TPM4, LDHA, PCSK1N, ANP32A, RPL30, MUC5AC, FASN, JPT1, HSP90AB1, COL18A1, PSMA5, GSS, ARHGDIA, TXNDC17, PTPRF, GNS, GAPDH, CNTN1, RO60, COTL1, BLVRB, GRN, ASAH1, PDGFD, NPM1, IQGAP1, ACAT2, EIF2S1, MYH9, COL4A2, IGFBPL1, ACTR3, H4C1, PSMB5, ENO3, DNAJB6, ALDOC, CSF1, PIN4, CP, EFEMP1, HNRNPK, CDH6, MMP2, VAT1, FAM3C, TKT, LMNB1, EEF2, COX6B1, HNRNPA3, NEU1, DPY30, YWHAB, EZR, PSMC3, ATP6AP1, C5, PPT1, PCBP1, G3BP1, EIF5A, ERH, MBTPS1, SFRP1, HSPA5, SFPQ, BOLA2, LAMC2, SPOCK1, C19orf33, GSTO1, NECTIN2, LDLR, EIF6, ATP5F1B, AHCY, APP, RPL10A, CPE, MET, LTBP1, PRDX3, COL4A1, RBP4, CTNNB1, GSTP1, PCNA, NRP1, COL6A1, MAP1B, ACTB, CCN1, PLAU, RPS27A, CXCL5, CFH, ILF3, AKR1A1, CYCS, HINT1, LTA4H, VCL, HEXA, PRDX6, TUBA1B, FABP5, PSME2, TCEA1, EFNA5, NPC2, RARS1, TARS1, KPNB1, PPIF, PRKCSH, TLN1, PPP5C, IGFBP6, PARK7, FSTL4, AKR1B1, PDIA4, DAG1, IGFBP7, TNFRSF12A, NME2, CD44, HSPA8, FUBP1, PFN2, APLP2, CANT1, HSPE1, FKBP1A, PGAM1, LGALS3BP, TAGLN2, EIF3D, NPTX1, CALR, CAP1, LRRC59, TIMP1, SRSF1, VCAN, DKK1, WDR1, LDHB, TGFB1, PAPPA, DPP3, ITGA2, DLD, TPM3, AMBP, SDC4, SOD1, H3-4, SND1, UBA2, CFL2, NRG1, ACP1, C3, MDH1, GLRX3, HNRNPDL, CLU, LMAN2, KRT7, C1S, CHID1, THBS1, UBA1, SNRPE, QSOX1, NSFL1C, LGMN, CXCL8, RNH1, MMP7, DPYSL3, NAP1L4, GPI, APEX1, ALDH1A1, CRIM1, ECH1, ATRN, BMP1, PSME3, KRT8, SLC3A2, GLA, PDLIM1, COCH, AGRN, PTMA, S100A16, EIF4H, KIF23, HSPH1, CLSTN1, TPP1, TCP1, SERPINH1, APLP1, S100A6, QPCT, CCT2, CNP, HNRNPD, GSR, S100A11, AHNAK2, PDIA6, CD109, SPINT2, SERPINE1, FN1, EEF1D, YWHAZ, GDI2
